Paper: PMC13710385
Source: Rummagene, which extracts columns of genes from supplementary tables. Genes are given as human symbols even where the study used another organism, and not in the table's order.

Column: mmc3.xlsx-B_Radioresistant_signature-Genename
Genes (521): AADAC, ABCA13, ABCC12, ABR, ACCS, ACSL5, ACTN1, ADA2, AIFM3, ALDH3A1, ALPK1, AMIGO2, AMPD3, AMPH, ANKRD35, ANKRD65, ANTXR2, ANXA7, AP2M1, APCDD1L, ARAP1, ARHGAP24, ARMCX2, ARRDC2, ASS1, ATF3, ATG3, AXL, B2M, B3GALT4, B4GALT1, B4GALT4, BARX1, BATF2, BGN, BIN3, BIRC3, BMP5, BSCL2, C1QTNF5, C1S, C1orf226, C2, C3, C3orf18, CA10, CABP7, CACNA1A, CALCRL, CALY, CAPN1, CARD16, CARTPT, CASP1, CASP4, CCDC8, CCL2, CCL3, CCL3L3, CCL5, CCN3, CD55, CDC42EP1, CDH15, CDK2AP2, CDKN2A, CDKN2B, CEBPB, CFAP61, CFB, CHAC1, CHI3L2, CIMAP1B, CLDN10, CMPK2, CNR1, COL21A1, COL4A5, COL6A1, COL9A2, COMT, COPA, COPG1, COPZ2, CPE, CPED1, CPLX1, CRABP1, CRABP2, CRHBP, CSAG3, CTF1, CTSK, CTSS, CTSZ, CUX2, CXCL1, CXCL14, CXCL2, CXCL5, CXCL8, CYB5R1, CYP2E1, CYP4F11, CYTL1, DAO, DAPK1, DBX2, DCBLD2, DDR2, DDX43, DEFB119, DEPP1, DERL1, DKK1, DKK3, DNAJC15, DOK5, DRC9, DRG1, DUSP26, EBI3, ECE1, ECEL1, ECHDC2, ECM1, ECRG4, EDNRA, EEIG1, EFEMP2, ELAPOR1, ELK3, ELN, EMILIN1, ENPP5, ENTPD4, EPB41L3, EPHB6, EPSTI1, EXT1, F8A1, FAAP20, FADS2, FAM107A, FAM117A, FAM131A, FAM13A, FAM81B, FBXL7, FBXO2, FEZF1, FGF11, FGF13, FGF17, FLNC, FLRT2, FMOD, FNDC1, FOXA1, FRMPD3, FSTL1, FXYD1, FZD8, G0S2, GADD45G, GAL, GAL3ST3, GALP, GAS2L1, GATD3, GBP1, GBP2, GBP3, GBX2, GCGR, GEM, GJD3, GLIS3, GMNC, GNG3, GOLGA2, GPER1, GPR158, GPRASP1, GPRASP2, GRAMD1B, GRAMD2A, GRN, H1-0, H2AC11, H2AC6, H2BC12, H2BC21, H2BC4, H2BC8, HEBP2, HERPUD1, HGF, HLA-A, HLA-B, HLA-C, HLA-DQA1, HLA-DQB1, HLA-E, HLA-F, HMX1, HOXA10, HOXA9, HOXD10, HOXD11, HOXD9, HPCA, HPCAL1, HPS1, HSCB, HSD11B1, HSD17B14, HSPB2, HSPB6, HSPB7, HTATIP2, HVCN1, IDH3G, IFI27, IFI35, IFI44L, IFI6, IFIH1, IFIT1, IFIT3, IFITM1, IFITM3, IGF2R, IGFBPL1, IL19, IL1B, IL1R1, IL34, IMP3, INA, IRF1, IRF7, IRF9, IRX1, ISG15, ISY1, ITGB4, JCAD, KCNE5, KCNIP3, KCNQ3, KIF6, KITLG, KLF2, KLHL26, KLK1, LAMA2, LARP6, LAYN, LGALS3BP, LGI4, LMNA, LMO3, LOX, LOXL1, LRRC18, LTBP1, LTBR, LURAP1L, LYN, MAFG, MAGEA12, MAGEA2B, MAGEA3, MAGEA6, MAGEE1, MAL, MAN1A1, MAP3K7CL, MAST2, ME1, MET, MFAP2, MFAP4, MGARP, MGLL, MGST1, MKNK1, MMP14, MSANTD3, MT1E, MTAP, MTMR11, MVP, MX1, MX2, MYBPC1, MYCBP2, MYL9, MYO1C, NAPRT, NDN, NEFH, NEFL, NEK9, NFATC4, NFE2L1, NFIX, NFKB2, NFKBIA, NIBAN1, NID1, NLRP10, NOC4L, NPIPB2, NPM2, NPR2, NPY, NRG1, NSUN7, OAS2, OASL, OAT, OCIAD2, OPLAH, OPTN, OSBP2, P3H2, PAMR1, PARP10, PARP14, PARP9, PAWR, PAX6, PBX3, PCBP3, PCDH17, PCDH8, PCDHGA11, PCDHGC5, PCK2, PCP4, PDE8B, PDLIM2, PHF11, PHYH, PHYHD1, PHYHIP, PI15, PI3, PICK1, PIK3R4, PIM3, PINLYP, PITPNM1, PITX1, PLCB3, PLD1, PLEKHG4, PLEKHG6, PLEKHH3, PLPP1, PML, PMP22, POPDC3, PPA1, PRDM8, PRR16, PRSS23, PTGDS, PTPN9, PXDNL, QNG1, QPCT, RAB27B, RAB7A, RARRES2, RASA4, RASA4B, RASD1, RASGRP2, RBMS3, RCAN2, RCCD1, REC8, RELL1, RER1, RGN, RGS11, RGS3, RGS8, RHBDD3, RIGI, RIN2, RNF112, RNF135, RNF185, RNF213, RNH1, ROM1, RORB, RPS6KA4, RSAD2, RTP4, S100A6, SAA1, SAA2, SAMD14, SAP30BP, SCAMP2, SCAPER, SCG5, SCN1B, SCX, SEC22A, SEC61A1, SELENOM, SERP2, SERPINA3, SERPINB10, SERPINB7, SERPINF1, SERPING1, SERPINI1, SFT2D1, SFXN4, SH3BGR, SH3PXD2A, SHISA5, SLC13A3, SLC15A3, SLC16A9, SLC1A2, SLC25A37, SLC26A7, SLC33A1, SLC35G2, SLC38A10, SLC39A14, SLC43A2, SLC44A3, SLC47A2, SLC4A10, SLC4A5, SLC7A11, SLC9A9, SLITRK3, SNAP25, SNCG, SNRPN, SNUPN, SOCS3, SOD2, SOD3, SORBS3, SP100, SPARCL1, SPOCK2, SQSTM1, SRC, SRGN, SRPX2, ST6GALNAC5, STAC, STAT5A, STX5, SULF1, SUN2, SVIL, SYT1, TAC3, TANGO2, TAP1, TBC1D23, TCEA3, TCF7L1, TCIRG1, TFG, TGFBR2, THEM4, TIAM2, TMBIM1, TMEM176A, TMEM176B, TMEM184B, TNFAIP2, TNFAIP3, TNFRSF14, TPBG, TPRA1, TPRG1L, TRAF1, TRIM47, TRIM8, TSC22D3, TSPAN3, TUSC3, TVP23A, TWIST2, UBE2QL1, UBE2Z, UNC5B, UST, VAMP5, VAT1, VCAM1, VSNL1, VWCE, WARS1, WASHC2A, WBP2, WTAP, XBP1, ZDHHC5, ZFP3, ZFPL1, ZNF135, ZNF365, ZNF385D, ZNF423, ZSCAN1

Column: mmc3.xlsx-C_Radiosensitive_signature-Genename
Genes (182): ABCG1, ABI2, ADA, ADGRB1, ADGRG6, AGMO, ALDH5A1, ALDH7A1, ANXA2R, APOL4, ARC, ARHGAP35, ARL4A, ARMC10, ART3, ATP2B2, BMP8B, C5orf24, CABLES2, CAMK2A, CARD8, CBX3, CCNG1, CLASP1, CNKSR2, CNTNAP5, COA1, COMMD7, CPNE5, CSPG5, CYTH3, DAB1, DARS2, DAZ1, DGKI, DHFR, DIP2B, DLD, DNAJB6, DNAJC5, DPY19L1, DSEL, DUS4L, EGFR, EID1, EPB41L5, EPCIP, ERAP2, ERCC8, EYA2, FASTKD4, FCGR2C, FCRLB, FLRT3, FRMD8, GARIN5A, GCSH, GGCT, GINS1, GNG10, GNG7, GPR155, GREP1, GRIK3, H2AZ2, HAUS5, HAVCR1, HSPA4, HSPD1, IDH1, IGSF3, IQCE, IRGQ, KBTBD2, KCNIP1, KLHL25, KLHL29, KLHL7, LAMA1, LAMA4, LAPTM4B, LSM5, MACIR, MAGED4, MAP3K1, MAP9, MDM4, ME2, MEOX2, MIB1, MOCS2, MYH1, NCK2, NCOA3, NEXMIF, NIFK, NT5C3A, PCDHA6, PCDHB10, PCDHB16, PCDHB4, PCDHB6, PCDHB7, PCDHB8, PCDHGB1, PCDHGB6, PCDHGB7, PCMTD2, PDGFB, PFDN1, PIK3C2B, PMPCB, POLD1, PON2, PREX1, PRPF31, PRR5, PRRG2, PTPN11, RAVER2, RBBP9, RBPMS, RIMKLA, RPA3, RPGRIP1L, RTTN, SAAL1, SEPTIN2, SFRP1, SLC27A5, SMIM30, SNRPE, SOCS6, SPATA6, STK39, TAF7, TBC1D7, TENM2, TGFA, THAP5, TMEM177, TMEM209, TRIB2, TRIM28, TRIO, TRMT61B, TSN, TYMS, UBXN2A, UNC119B, VN1R1, VPS41, VRK3, VSIG10L, XTBD1, YES1, ZBED6, ZC3H11A, ZFP14, ZFP30, ZFP90, ZMAT4, ZNF146, ZNF285, ZNF334, ZNF432, ZNF461, ZNF473, ZNF549, ZNF568, ZNF585B, ZNF606, ZNF607, ZNF649, ZNF677, ZNF749, ZNF776, ZNF790, ZNF793, ZNF814, ZNF875, ZNHIT1
